Paper: PMC9977673
Source: Rummagene, which extracts columns of genes from supplementary tables. Genes are given as human symbols even where the study used another organism, and not in the table's order.

Column: CPR-56-e13375.nxml--Target_gene
Caption: patient prognosis, and are critical for regulating tumour growth, metastasis, drug resistance and metabolism **1**  Summarization of the mechanism and functions of miRNAs in tumorigenesis ofE2F1—FZD6SurvivinRAF1, AKT1BDNFRUNX1CD44FOXM1ROCK1MDM2, p53GLUT3ADAM8KANSL2TGFB1, TGFBR2Cul4bANXA2TGFBR1HK2BTG2TINP1
Genes (15): HK2, ANXA2, NSA2, BDNF, SLC2A3, CD44, KANSL2, RUNX1, BTG2, TGFBR1, E2F1, FOXM1, ROCK1, FZD6, ADAM8
